Paper: PMC6744561 (part 4 of 5)
Source: Rummagene, which extracts columns of genes from supplementary tables. Genes are given as human symbols even where the study used another organism, and not in the table's order.

Column: 41467_2019_12125_MOESM4_ESM.xlsx-parous-Gene_Symbol
Caption: (n = 3 each, from nulliparous and parous women). Known myoepithelial cell markers (e.g., ACTG**2**)  Supplementary Data 2
Genes (1741): A2M, A4GALT, AARSD1, ABAT, ABCA1, ABCA10, ABCA4, ABCA6, ABCA8, ABCA9, ABCC3, ABHD14B, ABHD15, ABI3BP, ABL1, ABT1, ABTB1, ABTB3, ACADS, ACAP3, ACBD6, ACER2, ACER3, ACIN1, ACKR3, ACOT8, ACOX3, ACP5, ACSM5, ACTA2, ACTB, ACTG2, ACTMAP, ACTN1, ACTN4, ACTR10, ACTR3, ACVRL1, ADAM12, ADAM19, ADAM33, ADAMTS10, ADAMTS15, ADAMTSL3, ADAMTSL4, ADCK5, ADCY10, ADCY9, ADCYAP1R1, ADD3, ADGRA2, ADGRG1, ADGRG3, ADGRG6, ADH1B, ADK, ADORA2B, ADRB2, ADTRP, AFF2, AFMID, AGR2, AGRN, AGTR1, AHNAK2, AHR, AIF1L, AIRE, AJUBA, AK4, AKAP1, AKAP12, AKAP13, AKIRIN1, ALDH1A1, ALDH1A2, ALDH2, ALDH7A1, ALOXE3, AMDHD2, AMIGO2, AMPH, ANAPC15, ANGEL2, ANGPT1, ANGPTL1, ANGPTL2, ANK2, ANKRD18A, ANKRD29, ANKRD33B, ANKRD49, ANKS6, ANO1, ANO9, ANOS1, ANPEP, ANTXR2, ANXA3, AOPEP, AOX1, AP2A1, APH1A, APOC1, APOD, AR, ARAP1, ARAP2, AREG, ARFGAP1, ARHGAP11A, ARHGAP21, ARHGAP24, ARHGAP25, ARHGAP29, ARHGAP5, ARHGAP6, ARHGEF1, ARHGEF25, ARHGEF35, ARHGEF4, ARHGEF5, ARID1B, ARL4C, ARL6IP5, ARMC12, ARMCX1, ARNT, ARPC2, ARRDC4, ASB1, ASB13, ASPN, ASTN1, ATG4C, ATP1B1, ATP1B2, ATP23, ATP2B2, ATP6V0A1, ATP6V1E1, AZI2, BACE1, BAG5, BAIAP2L1, BASP1, BBLN, BBOX1, BCAM, BCAR3, BCR, BDKRB1, BEGAIN, BEST1, BEX5, BGN, BHLHE22, BHLHE40, BHMT2, BICC1, BIN1, BIRC2, BIRC3, BLCAP, BMP1, BMPR1B, BOP1, BORA, BORCS7, BSN, BST1, BST2, C11orf96, C14orf132, C16orf46, C16orf86, C16orf89, C17orf58, C19orf33, C1QA, C1QC, C1QTNF2, C1R, C1S, C1orf116, C1orf210, C1orf54, C2, C3, C3orf52, C4orf46, C5orf34, C6orf132, C7, CAB39L, CACNA1E, CACNA1G, CACUL1, CADM1, CALML3, CAMK2N1, CAMSAP1, CAMTA2, CAPN12, CAPN5, CAPN6, CARD10, CASP4, CASP6, CASZ1, CAV1, CAV2, CAVIN2, CAVIN3, CBLB, CBS, CCBE1, CCDC102B, CCDC110, CCDC136, CCDC137, CCDC142, CCDC149, CCDC152, CCDC174, CCDC198, CCDC22, CCDC6, CCDC71, CCDC80, CCDC92, CCL19, CCL22, CCL26, CCN2, CCN4, CCN5, CCNC, CCS, CCSAP, CD164L2, CD200, CD248, CD276, CD2AP, CD48, CD6, CD69, CD82, CD83, CD86, CD9, CD99, CDC14B, CDC37L1, CDC42EP1, CDC42EP3, CDC50B, CDCP1, CDH17, CDH3, CDK9, CDKN1C, CDKN2A, CDON, CDR2, CDS1, CEACAM1, CEBPB, CELF2, CENPC, CENPW, CERCAM, CERS2, CFAP119, CFB, CFD, CFH, CFI, CFL1, CH25H, CHCHD7, CHD7, CHI3L2, CHKB, CHML, CHMP4C, CHPT1, CHRD, CHRDL1, CHRNE, CHST12, CHST15, CIBAR1, CILP, CILP2, CIMAP3, CITED4, CLCA4, CLDN15, CLDN19, CLEC11A, CLEC2B, CLEC3B, CLIP3, CLPB, CLYBL, CMC2, CMIP, CMTM7, CMYA5, CNEP1R1, CNN1, CNPY4, CNTN1, CNTN3, CNTNAP1, CNTNAP3, CNTNAP3B, COBLL1, COG5, COL14A1, COL15A1, COL17A1, COL18A1, COL1A1, COL1A2, COL23A1, COL3A1, COL4A5, COL4A6, COL5A1, COL5A2, COL5A3, COL6A1, COL6A2, COL6A3, COL6A6, COL9A2, COLEC12, COLGALT2, COPG1, COPRS, CORO1C, CORO2B, CORO6, COXFA4, COXFA4L2, COXFA4L3, CPE, CPLX1, CPNE2, CPOX, CPXM1, CPXM2, CPZ, CR2, CRABP2, CRAT, CRB3, CREB3L1, CRIM1, CRIP1, CRISPLD1, CRISPLD2, CRKL, CROCC, CRTAP, CRTC3, CRY2, CRYBA4, CRYL1, CSF1R, CSF3R, CST3, CST6, CTHRC1, CTSF, CTSK, CTSL, CUBN, CUX1, CX3CL1, CXCL12, CXCL16, CYB5D1, CYBA, CYBRD1, CYFIP2, CYGB, CYP1B1, CYP26A1, CYP4F11, CYP4F12, CYP7B1, CYRIA, CYRIB, CYTIP, DAAM2, DAB2, DACT1, DAPP1, DARS2, DCHS1, DCHS2, DCLK1, DCN, DCTN4, DDAH2, DEF8, DENND2A, DHRS12, DIAPH1, DIP2C, DISP1, DKK3, DLC1, DLG3, DLG5, DLK1, DLK2, DLL1, DLX3, DMD, DMKN, DNAH7, DNAH8, DNAJB1, DNAJB13, DNAJC30, DNM1, DNMBP, DOCK10, DOK6, DOLK, DORIP1, DPEP2, DPF1, DPP4, DPP7, DPT, DPYS, DRC11, DSC2, DSC3, DSG2, DSP, DST, DTWD1, DTX1, DUSP4, DUSP6, DUSP7, DYNC2LI1, DYNLRB2, EBF1, EBF2, ECM1, ECM2, ECRG4, EDN1, EDN3, EDNRB, EED, EFCAB12, EFEMP2, EFNA1, EFNA3, EGFLAM, EGLN1, EHD3, EHD4, EHMT2, EID2B, EIF2B2, ELANE, ELFN1, ELN, EMB, EMC6, EMILIN1, EMILIN2, EML1, EMP3, EMX2, ENOPH1, ENPEP, ENTPD2, ENTREP1, EPB41L2, EPB41L3, EPC1, EPCAM, EPHA1, EPHA2, EPHB1, EPHX1, EPPK1, EPSTI1, EREG, ERG, ERI2, ESAM, ESR1, ESRP1, ESRP2, ESYT3, ETV6, EVA1B, EVA1C, EXOSC4, EZR, F10, F11R, F2R, F2RL1, FAF1, FAM110C, FAM110D, FAM124A, FAM131A, FAM149A, FAM180B, FAM199X, FAM241B, FAM43A, FAM50A, FAP, FASTK, FAT2, FAT3, FAT4, FAXC, FBLN1, FBLN2, FBLN5, FBLN7, FBN1, FBXL18, FBXL6, FBXL7, FBXO2, FBXO32, FCGRT, FCMR, FDFT1, FEM1A, FEM1B, FGF10, FGFRL1, FGGY, FGL2, FHL1, FHL2, FIBIN, FIGN, FKBP10, FKBP7, FLT3, FMNL1, FMO1, FMO2, FMO3, FMOD, FN1, FNBP1, FNDC1, FOLR1, FOXC2, FOXF2, FOXG1, FOXN3, FOXP1, FOXP2, FREM1, FRS3, FRZB, FSTL1, FTL, FUCA2, FUNDC1, FXYD1, FXYD3, FZD10, FZD3, FZD6, FZD7, G3BP2, GAB2, GALM, GALNT12, GALNT16, GALNT17, GALNT18, GALNT3, GALNT6, GAPDH, GAR1, GAREM1, GAS7, GATA3, GBGT1, GBP1, GCSAML, GDF10, GDPD5, GEMIN4, GFPT2, GFRA1, GGH, GGT5, GLIPR2, GLIS1, GLRX2, GLYATL2, GMCL1, GNA12, GNA15, GNB1L, GOLGA6L10, GOLGA7B, GOLGA8B, GOLM1, GOLM2, GPATCH11, GPC3, GPI, GPNMB, GPR183, GPR25, GPR37, GPR87, GPRC5A, GPX2, GPX3, GPX5, GRAMD2A, GRB7, GREM2, GRHL2, GRIA4, GRID1, GRIP2, GRK2, GRK5, GRP, GRTP1, GSC, GSN, GSTO2, GTF2F2, GTF2H2C_2, GTF3C1, H2AJ, HACD4, HAND2, HAP1, HAPLN3, HAS1, HAS2, HAS3, HAVCR2, HCAR1, HDAC10, HEMK1, HEPHL1, HES6, HES7, HGF, HHEX, HIBADH, HIC1, HIP1R, HLA-DOB, HMCN1, HNMT, HOOK1, HOXA1, HOXA5, HOXC9, HPCAL1, HPS1, HPSE2, HRAS, HS6ST2, HSBP1L1, HSD11B1, HSPA12B, HSPA1A, HSPA4L, HSPB1, HSPB7, HSPG2, HTATIP2, HTR7, HTRA1, HTRA2, HTRA3, HYCC1, ICOSLG, ID2, ID3, IER5L, IFFO2, IFIT1B, IFITM10, IFNE, IFNGR2, IFT80, IFT88, IGDCC4, IGF1, IGFBP2, IGFBP4, IGFBP6, IGLL5, IGSF10, IKBKB, IKBKE, IL10RA, IL12A, IL13RA1, IL15RA, IL16, IL17B, IL17RB, IL1R1, IL1R2, IL1RAP, IL27RA, IL2RG, IL7R, INAVA, INPP1, INSYN1, INTS12, INTS6L, INTU, IQSEC3, IREB2, IRF6, IRX1, IRX2, IRX4, ISLR, ISY1, ITGA3, ITGA4, ITGA5, ITGA6, ITGA9, ITGB1, ITGB1BP2, ITGB4, ITGB6, ITGB8, ITPKC, ITPR1, ITPR2, ITPRIPL2, ITSN1, JADE3, JAG2, JDP2, JPH2, JPT1, KANK4, KARS1, KATNB1, KBTBD7, KCNA1, KCNE4, KCNG1, KCNH3, KCNH8, KCNJ5, KCNK3, KCNK7, KCNMA1, KCNMB4, KCNN2, KCNN4, KCTD18, KDELR3, KDF1, KDM1B, KDM4B, KDM6B, KDSR, KIAA0930, KIAA1586, KIAA1671, KIF14, KIF17, KIF18A, KIF2C, KIF5B, KIT, KLF3, KLF4, KLF9, KLHL13, KLHL15, KLHL2, KLHL31, KLHL42, KLK6, KLK8, KRCC1, KRT14, KRT15, KRT16, KRT17, KRT18, KRT5, KRT6B, KRT8, KRT80, KRT86, KRTDAP, KTN1, L3MBTL3, LAD1, LAMA1, LAMA2, LAMA3, LAMA4, LAMB1, LAMB2, LAMB3, LAMC2, LAMC3, LAMP2, LAPTM4B, LARGE2, LARP6, LAYN, LCTL, LDB2, LDHAL6A, LEF1, LGALS3BP, LGI4, LGMN, LGR6, LHFPL2, LHX2, LILRA6, LIMA1, LIMK1, LIMK2, LLGL2, LMF1, LMOD1, LMX1B, LNPK, LNX2, LOX, LOXL1, LPAR1, LPAR6, LPIN2, LPXN, LRAT, LRATD2, LRP1, LRP3, LRRC17, LRRC37B, LRRC45, LRRC8A, LRRC8C, LRRIQ3, LRRN1, LRRN4CL, LRRTM2, LSP1, LSR, LTBP3, LTBP4, LUM, LY86, LYN, LYPD3, LYPD5, LYPLA2, LYRM1, LZTFL1, LZTR1, LZTS2, MAB21L4, MACROH2A2, MAD1L1, MAF, MAFB, MAGI1, MAL2, MAN1A1, MAN2B1, MAN2B2, MAP1A, MAP2K5, MAP3K11, MAP3K4, MAP7, MAPK3, MAPKBP1, MARCKSL1, MARK4, MAST2, MAST4, MASTL, MATN2, MBD5, MBNL2, MBOAT1, MCCC1, MCF2L, MCL1, MCPH1, MCUB, MDFI, MDK, MDP1, MECOM, MEDAG, MEF2D, MEGF9, MEIS2, MEIS3, MET, METRNL, METTL25, MEX3A, MFAP2, MFAP4, MFAP5, MFHAS1, MFNG, MGAT4B, MGME1, MIA, MICAL2, MICAL3, MICB, MICU3, MIDEAS, MIF, MINDY1, MINPP1, MIS18A, MITF, MLH1, MME, MMP14, MMP16, MMP17, MMP19, MMP2, MMP23B, MMRN2, MORC3, MPG, MPPED1, MPZL2, MRC2, MRPL45, MRPS12, MRPS17, MRPS18C, MRPS27, MSC, MSI1, MSI2, MSRB3, MSX1, MT1F, MTARC2, MTCH1, MTF2, MTHFR, MTMR4, MTSS2, MXRA5, MXRA8, MYBBP1A, MYCT1, MYEF2, MYH11, MYH9, MYL7, MYLK, MYO15A, MYOM2, NAALAD2, NADSYN1, NAGLU, NALCN, NAP1L2, NAPG, NAV1, NAV2, NAV3, NBPF11, NBPF14, NCLN, NDFIP2, NDN, NDUFAF5, NDUFB8, NECTIN1, NEDD4L, NEDD9, NEFM, NEGR1, NETO2, NEXN, NF2, NFASC, NFATC4, NFIB, NFIL3, NFKBIA, NFRKB, NGFR, NHSL3, NID1, NID2, NIN, NLRP2, NNAT, NNT, NOS1AP, NOVA1, NPAS1, NPM2, NR1H3, NR2C2, NR2F1, NR2F2, NR4A1, NR5A2, NRG1, NRP1, NRXN3, NSG1, NT5DC3, NT5E, NTF3, NTF4, NTHL1, NTRK1, NTRK2, NUDT11, NUDT15, OAF, OAZ3, OBSCN, OCIAD2, OGN, OLFML2A, OLFML2B, OLFML3, OLR1, OPRM1, OR11A1, ORMDL2, OSBPL3, OSR2, OXER1, OXLD1, OXR1, OXTR, P3H3, P3H4, PAK6, PAM, PANK4, PAPLN, PAPSS2, PAQR5, PARD3B, PARD6B, PARD6G, PARP1, PATJ, PCDH18, PCDH19, PCDHB10, PCDHGA5, PCDHGA8, PCED1A, PCED1B, PCLO, PCOLCE, PDE10A, PDE1B, PDE1C, PDE4DIP, PDGFRA, PDGFRB, PDGFRL, PDLIM2, PDLIM3, PDZD4, PDZK1IP1, PEAR1, PEDS1, PENK, PERP, PEX13, PFAS, PFKFB2, PGD, PGLS, PGP, PHF2, PHLDB1, PHOX2B, PHYHIP, PHYKPL, PI15, PI16, PIBF1, PID1, PIGK, PIGX, PIK3C2G, PIP4K2A, PIP5K1B, PKDCC, PKIG, PKN1, PKP1, PKP2, PKP4, PLA2G10, PLA2G2A, PLA2G5, PLAC9, PLAGL1, PLAT, PLAU, PLBD1, PLBD2, PLCB1, PLCB4, PLCL2, PLD5, PLEKHF1, PLOD1, PLOD2, PLP2, PLPP2, PLPP3, PLPPR1, PLS3, PLSCR4, PLTP, PLXDC1, PLXNA3, PLXNB1, PMAIP1, PMM1, PNP, PNPLA7, PNRC1, PODN, POLD1, POLR1D, POLR2K, PON3, POTEA, POU3F1, PPM1K, PPP1CB, PPP1R12B, PPP1R12C, PPP1R14B, PPP1R14C, PPP1R37, PPP1R3B, PPP2R3A, PPP2R3B, PRAF2, PRCD, PRDM6, PREX1, PRICKLE1, PRKAR1A, PRKAR2B, PRKCZ, PRKD1, PRMT2IP, PROM1, PROM2, PRPS2, PRRG2, PRRG4, PRRX1, PRRX2, PRSS22, PRSS8, PRTFDC1, PSAP, PSD, PSD3, PSMD8, PSTPIP2, PTGDR2, PTGDS, PTGER4, PTGES, PTGIS, PTH1R, PTK6, PTPN14, PTPN3, PTPN9, PTPRC, PTPRD, PTPRE, PTPRF, PTPRS, PTPRT, PTPRZ1, PUM1, PURB, PUS7L, PXDN, PYGL, QRFPR, RAB11FIP4, RAB17, RAB29, RAB32, RAB33A, RAB3B, RAB3IL1, RAB3IP, RAB4A, RAB6B, RAB9B, RABEP2, RAD18, RADIL, RADX, RAMP1, RAP2B, RAPGEF2, RARRES2, RASA2, RASD1, RASIP1, RASSF10, RASSF2, RASSF4, RBM38, RBMS1, RBP5, RCAN2, RCN3, RCOR2, RCSD1, RCVRN, RECK, REP15, RERG, RET, REX1BD, RFTN2, RFX8, RGL1, RGMA, RGS11, RGS2, RGS4, RHBDL1, RIC3, RIPK4, RIPOR3, RNASE4, RNASE7, RNF112, RNF130, RNF144B, RNF146, RNF152, RNF175, RNF207, RNFT1, ROBO1, ROM1, RORA, RPA4, RPS6KA1, RPS6KA5, RRAS2, RRP36, RRS1, RSPO3, RTL8B, RTL8C, RTN1, RUNDC3B, RUNX1T1, RUNX2, RWDD2A, S100A14, S100A2, S100A4, S100B, SAA1, SACK1G, SACK1H, SAG, SALL1, SAMD10, SAMD5, SASH1, SBSPON, SCARA5, SCD, SCN2A, SCN2B, SCN3A, SCNN1B, SCNN1G, SCRG1, SCUBE1, SDC4, SDF4, SDK2, SEC11C, SEC14L2, SEC14L4, SELENBP1, SELENOO, SELENOP, SEMA3C, SEMA3F, SERP2, SERPINB5, SERPINB8, SERPINE1, SERPINE2, SERPINF1, SERPING1, SESN1, SESN3, SF3A3, SF3B6, SFMBT1, SFN, SFRP1, SFRP2, SFRP4, SFT2D3, SGCD, SGMS2, SGSM1, SH2D2A, SH3BGR, SH3KBP1, SH3PXD2B, SH3TC1, SHC2, SHISAL1, SHOX2, SHROOM1, SHROOM3, SIAH3, SIGLEC14, SINHCAF, SIPA1L1, SIX2, SIX5, SKA3, SLA, SLAMF6, SLC11A1, SLC16A8, SLC17A7, SLC22A3, SLC25A33, SLC25A6, SLC26A5, SLC27A6, SLC2A12, SLC2A9, SLC30A6, SLC35A4, SLC35A5, SLC35F3, SLC38A1, SLC38A7, SLC39A9, SLC40A1, SLC41A1, SLC5A2, SLC60A1, SLC6A14, SLC71A2, SLC7A2, SLC7A7, SLC7A8, SLC8B1, SLC9A9, SLFN11, SLIT2, SLIT3, SLMAP, SMAD6, SMARCA2, SMC5, SMIM7, SMOC2, SMPDL3A, SMYD1, SNAI1, SNCA, SNCG, SNED1, SNTA1, SNX21, SNX29, SNX30, SNX4, SNX5, SNX9, SOD3, SORBS1, SOWAHC, SOX10, SOX11, SPAG1, SPAG7, SPATA6, SPEG, SPEM2, SPINT1, SPINT2, SPOCK1, SPON2, SPP1, SPRTN, SPRYD4, SPSB1, SPTBN5, SRPX, SRPX2, SRRM3, SRSF8, SSBP4, SSC4D, SSC5D, SSR3, SSX2IP, ST3GAL4, ST3GAL5, ST6GAL1, ST6GALNAC2, ST6GALNAC6, STAC2, STAMBPL1, STARD13, STAT6, STC2, STEAP1, STEAP2, STEAP4, STIM2, STING1, STK17A, STK26, STK32B, STK35, STMN2, STPG4, STRA6, STRBP, STRC, STRIP2, STS, SULF1, SULT1C2, SUSD1, SUSD2, SUSD3, SVBP, SVEP1, SVIP, SYDE1, SYMPK, SYNE2, SYNE4, SYNGR2, SYNM, SYT12, SYT8, SYTL1, SYTL4, TAB1, TAC1, TACC3, TACSTD2, TAFA3, TAGLN, TAP2, TARP, TBC1D23, TBC1D2B, TBL2, TBX15, TBX2, TBX5, TBXAS1, TCF7, TCIM, TCIRG1, TDG, TDP1, TEF, TEKT2, TENM1, TENM2, TENM4, TENT5A, TENT5B, TES, TESMIN, TEX30, TFAP2A, TFAP2B, TFAP2C, TFPI, TGFB1, TGFB3, TGFBI, TGFBR1, TGIF1, THAP3, THBD, THBS2, THEM6, TIGD5, TIMM22, TIMM50, TIMP1, TIMP2, TIMP3, TINAGL1, TJP2, TJP3, TK2, TLE2, TLE4, TM4SF1, TMED1, TMEM108, TMEM121, TMEM130, TMEM132C, TMEM139, TMEM150A, TMEM158, TMEM176A, TMEM176B, TMEM178A, TMEM179B, TMEM214, TMEM221, TMEM234, TMEM237, TMEM248, TMEM260, TMEM40, TMEM52B, TMEM8B, TMPPE, TMPRSS3, TMSB4X, TMTC1, TNFAIP2, TNFAIP6, TNFRSF10A, TNFRSF10D, TNFSF13B, TNK1, TNN, TNNC2, TNNI2, TNNT1, TNNT2, TNNT3, TNS2, TNS4, TNXB, TOM1, TP53I3, TP63, TP73, TPCN1, TPD52, TPD52L1, TPM1, TPM4, TPPP, TPPP3, TPST2, TRAF4, TRAM2, TRAPPC4, TREM1, TRERF1, TRIM29, TRIM8, TRIOBP, TRIP4, TRIQK, TRMT10C, TRNAU1AP, TRNP1, TRNT1, TRPM2, TRPM8, TRPS1, TSC22D3, TSC22D4, TSKU, TSLP, TSPAN1, TSPAN2, TSPAN4, TSPAN7, TSPOAP1, TSTD1, TTC14, TTYH2, TUBB1, TUBB2B, TUBB6, TWIST1, TYW5, UBAC2, UBR4, UCHL1, UCHL3, UGT8, ULK3, UNC13B, UNC13D, UROS, USB1, USH1C, USP18, USP20, USP31, UTP14A, VAMP5, VAMP8, VASH1, VASN, VASP, VAT1, VAT1L, VCAM1, VCAN, VILL, VPS13A, VPS16, VPS4B, VRTN, VSNL1, VSTM4, VTCN1, VTN, WDFY1, WDR1, WDR24, WDR90, WFDC2, WFS1, WLS, WNK3, WNT11, WNT2, WNT7B, XG, XIRP2, XPNPEP2, XPR1, XYLB, YEATS2, YPEL2, YRDC, YWHAZ, ZBTB10, ZBTB20, ZBTB25, ZBTB47, ZBTB7C, ZBTB9, ZC2HC1A, ZCCHC24, ZCCHC9, ZDHHC15, ZDHHC21, ZDHHC23, ZEB1, ZEB2, ZFHX3, ZFHX4, ZFP36L1, ZHX2, ZHX3, ZMIZ2, ZNF136, ZNF165, ZNF200, ZNF296, ZNF304, ZNF385D, ZNF428, ZNF462, ZNF469, ZNF544, ZNF567, ZNF585A, ZNF592, ZNF607, ZNF69, ZNF701, ZNF703, ZNF711, ZNF768, ZNF776, ZNF780B, ZNF81, ZSCAN25, ZSWIM3

Column: 41467_2019_12125_MOESM4_ESM.xlsx-Transcription_Factors-Gene_Symbol
Caption: (n = 3 each, from nulliparous and parous women). Known myoepithelial cell markers (e.g., ACTG**2**)  Supplementary Data 2
Genes (54): BHLHE40, CEBPB, CREB3L1, EBF1, ERG, FOXF2, FOXP2, GAS7, GATA3, GRHL2, GTF2F2, GTF2H2C_2, HOXC9, IRF6, IRX1, IRX2, IRX4, JDP2, KLF4, KLF9, LEF1, LZTR1, MAF, MAFB, MEIS2, MEIS3, MITF, MSX1, NFATC4, NFIB, NR1H3, NR2F1, NR2F2, NR4A1, PRRX1, PRRX2, RUNX1T1, RUNX2, SHOX2, SIX2, TBX15, TCF7, TFAP2A, TFAP2B, TFAP2C, TP63, TRIM29, TWIST1, USB1, ZEB1, ZEB2, ZFHX4, ZNF165, ZNF81

Column: 41467_2019_12125_MOESM8_ESM.xlsx-SEs_in_normal_myoepithelium-super_enhancer_to_the_closest_gene
Caption: CD10+ myoepithelial cells by ChIP-seq for histone H3 lysine 27 acetyl (H3K27ac). We identified **6**  Supplementary Data 6
Genes (509): ABCB4, ABLIM1, ACTN1, ACVR1, ACVR2A, ADAMTS5, ADCY5, ADH5, AFAP1, AFAP1L2, AFF1, AFG2A, AGBL3, AGR3, AHNAK, AKAP13, AKAP6, AKNA, AKNAD1, ALDH7A1, ALOX5AP, ALPP, AMIGO2, AMOTL1, AMOTL2, ANGPTL2, ANO1, ANO6, ANXA1, ANXA11, ANXA13, ANXA2, ANXA3, AP3M1, APOL3, ARHGAP10, ARHGAP25, ARHGAP35, ARHGEF10L, ARID1A, ARID1B, ARID5B, ARK2C, ARL4C, ATG5, ATL2, ATP10D, ATP8B4, AUTS2, B3GALT1, BCL2, BCL2L1, BCL2L14, BLTP1, BMPR1A, BOC, BPGM, BRD4, C1orf21, C22orf31, C4orf51, CACHD1, CALD1, CAMK2D, CAPN2, CAPN7, CAPZB, CAVIN2, CCDC12, CCDC34, CCER1, CCN6, CCNH, CCR7, CD180, CD200, CD9, CDH1, CDK17, CEBPB, CEBPD, CHD9, CHST9, CLDN11, CLIP4, CLN5, CMTM7, CMYA5, COG7, COL17A1, COL6A2, COMMD1, CREB3L2, CRIM1, CRISPLD1, CSF1, CSNK1A1, CTIF, CTNND1, CUEDC1, CXXC5, DAB2, DAB2IP, DACT1, DAD1, DCHS2, DDR2, DENND2B, DGLUCY, DIP2B, DIPK2A, DKK3, DLC1, DLD, DLG5, DLGAP4, DLX2, DPYSL2, DST, DSTN, DUSP6, DUSP7, ECE1, EED, EFEMP1, EGFR, ENTREP1, EPB41L2, EPC1, ERG, ETV5, ETV6, EXT1, EYA2, FAM133B, FAM180A, FAM53B, FAM76B, FAT2, FBLN1, FBXO30, FBXO32, FEM1B, FEZ2, FGD4, FGF1, FGF2, FMO1, FMO2, FNDC3B, FOXG1, FOXO1, FOXO3, FRMD6, FTO, FZD4, GAB1, GASK1B, GCLM, GEM, GJA1, GLI3, GNA13, GNAQ, GPD2, GPR135, GPR3, GPR37L1, GPR88, GRAMD2A, GRAMD2B, GSN, GTF2E2, GTF2I, GUF1, HAAO, HABP2, HADH, HDAC7, HEG1, HGF, HINT3, HLF, HNRNPA1L2, HOOK1, HS1BP3, HS6ST1, HSF2, HSPG2, HYCC1, IFFO2, IFNK, IGF1R, IL17RD, IL34, IL4R, IRF2BP2, IRF2BPL, IRS1, IRX5, ISM1, ITGA6, ITGA9, ITGB6, ITGB8, ITM2B, ITPR1, ITSN2, JAK1, KANK1, KANK4, KCTD1, KCTD10, KCTD3, KIAA0040, KIAA0319L, KIAA1328, KICS2, KIF13A, KIFAP3, KIRREL1, KLF10, KLF7, KLHL29, KMT2E, KNOP1, KRT5, KYAT3, LAMA4, LAMC2, LCORL, LGR6, LHFPL2, LIF, LIMK2, LMOD1, LMOD3, LONP2, LPP, LRCH1, LRIG1, LRIG3, LRP5, LTBP2, LZTS1, MACF1, MAF, MAGI1, MAMDC2, MAML3, MAP2K6, MAP3K1, MAP4K3, MAP4K4, MAPK1, MAPK10, MAPKBP1, MARCKS, MAST4, MBL2, MBNL1, MBNL2, MCFD2, MDM2, ME3, MED13L, MGST2, MIDEAS, MME, MPZL1, MRTFA, MSI2, MSL2, MSMO1, MTHFD1L, MYH11, MYLK, MYO1B, MYOF, MYOZ2, NAA20, NAA25, NAV2, NBEA, NBPF1, NCK2, NCOA2, NDFIP2, NDST1, NECTIN1, NEDD9, NFE2L2, NFIA, NFIB, NFIX, NIBAN1, NIBAN2, NOS1AP, NPAS3, NR2E3, NR3C1, NR3C2, NRBF2, OGFRL1, OSBPL9, OTOGL, OVCH1, OXR1, OXTR, PABIR1, PALLD, PARD3, PARVA, PAWR, PBX1, PCDHGC5, PCMTD1, PCNX1, PDCD4, PDE1C, PDLIM1, PDLIM5, PDZRN3, PELI1, PGPEP1L, PHIP, PHLDA3, PHLPP1, PHYHIPL, PICALM, PIK3C2G, PIK3R1, PJA2, PLCG1, PLD1, PLEKHA7, PLPP1, PLPP3, PLXDC2, PMP22, PNMA8A, PNPT1, POC1B, POSTN, PPFIBP1, PPP1R12A, PPP3R1, PPP4R2, PREP, PRKAR1A, PRKG1, PSD2, PSD3, PSTPIP2, PTK7, PTPN14, PXN, RAD51B, RALGDS, RARB, RASA2, RASSF6, RBBP8, RBFOX2, RBMS1, RBMS3, RBPMS, RCSD1, RERE, RFX2, RGS1, RIOX2, RLIG1, RNF144B, RNF217, RNF43, RPL37A, RUNX1, RUNX1T1, SAMD4A, SAMD4B, SAMD5, SASH1, SAV1, SCAF8, SCHIP1, SDC1, SEC22B, SEC24D, SEMA3C, SEMA3D, SEMA5A, SENP6, SERPINF1, SESN3, SETBP1, SETMAR, SFRP2, SGCE, SGK1, SGSM3, SH3D19, SHC4, SHROOM3, SIK3, SIPA1L1, SIPA1L3, SKI, SLC39A10, SLC44A3, SLC66A1, SLCO3A1, SMAD3, SMAD6, SMARCA2, SMYD1, SMYD2, SNAPC3, SORBS1, SOWAHB, SOX9, SP3, SPARC, SPARCL1, SPATA6, SPTBN1, SRP9, SSBP2, SSPN, STIM1, STK39, STMP1, SUSD6, SWAP70, SYNPO2, TAB2, TACC1, TAGLN2, TANC1, TANK, TBC1D4, TBC1D9, TBL1XR1, TCF4, TCF7L1, TCF7L2, TCP11, TEAD1, TEX2, TEX44, TFAP2B, TFAP2C, TGFBR2, TGFBR3, TGOLN2, THRB, THSD4, THSD7B, TIAM2, TIGD6, TIMP3, TM4SF4, TMEM178A, TMTC1, TMX1, TNC, TNIK, TNS1, TNS3, TOB1, TOP2B, TPRG1, TRAF5, TRAK1, TRIM8, TRPS1, TSHZ1, TSHZ2, TSPAN14, TTC21B, TTC23, TTLL5, UBAP1, UBP1, UBR5, USP24, USP31, USP44, UTRN, VAV3, VGLL4, WASF2, WDFY2, WDR26, WDR91, WLS, YAP1, ZBTB16, ZBTB20, ZDHHC17, ZFP36L1, ZFP36L2, ZMIZ1, ZNF362, ZNF462, ZNF521, ZNF532, ZNRF3, ZZZ3

Column: 41467_2019_12125_MOESM8_ESM.xlsx-SEs_in_MCF10DCIS_cells-super_enhancer_to_the_closest_gene
Caption: CD10+ myoepithelial cells by ChIP-seq for histone H3 lysine 27 acetyl (H3K27ac). We identified **6**  Supplementary Data 6
Genes (956): ABCB9, ABCC2, ABCC3, ABHD10, ABHD17C, ABL2, ABLIM3, ABR, ABTB3, ACTB, ACTG1, ACTN1, ACTN4, ADAM17, ADAM8, ADAMTS15, ADAP1, ADD3, ADGRA3, ADGRF1, ADGRG1, ADGRG6, ADGRL3, ADK, ADORA2B, AFAP1, AHCYL1, AHNAK, AHNAK2, AJUBA, AK4, AKAP13, AKIRIN2, AKR1E2, ALOX5AP, AMIGO2, AMOTL2, ANGPTL4, ANKRD10, ANKRD2, ANKRD50, ANP32A, ANP32B, ANPEP, ANXA1, ANXA2, ANXA3, AOAH, AP1S3, AP2S1, APBB2, APOLD1, AREG, ARF1, ARF6, ARHGAP12, ARHGAP18, ARHGAP21, ARHGAP25, ARHGAP26, ARHGAP29, ARHGAP32, ARHGAP35, ARHGEF2, ARHGEF4, ARID1A, ARID5B, ARL4A, ARL4D, ARL6IP5, ARPC5L, ARSJ, ARTN, ASAP2, ASB7, ASCC1, ATF1, ATG5, ATP11B, ATP1B1, ATP2A2, ATP2B4, ATP6V1G3, ATXN1, AVPI1, AXL, AZIN1, B3GNT5, B4GALT1, B4GALT5, BAG3, BAMBI, BBS12, BCAR1, BCAR3, BCAS4, BCL2L1, BCL3, BCL9L, BCR, BEND3, BHLHE40, BICD2, BIRC3, BNC1, BRD2, BRI3, BTC, BTG1, C11orf91, C15orf62, C17orf100, C1orf116, C6orf132, C8orf74, C9orf50, CAB39, CALB2, CALML3, CAPN2, CAPN8, CAPNS1, CAPNS2, CAPZA1, CARD10, CAST, CAV1, CAVIN1, CCDC12, CCDC88A, CCDC9B, CCL20, CCNL1, CCNY, CD109, CD180, CD28, CD44, CD58, CD9, CD99L2, CDC20, CDC25B, CDC42EP3, CDC42EP4, CDC42SE2, CDCA4, CDCP1, CDH1, CDH13, CDH3, CDK6, CDKN1A, CDKN3, CEBPB, CELF1, CFAP73, CFLAR, CHCHD6, CHD9, CHMP1B, CHRM3, CHST3, CHST6, CHSY3, CIDEC, CITED4, CLDN1, CLDN10, CLDN20, CLDN4, CLIP1, CLIP4, CLMB, CLMP, CLSTN1, CLXN, CMTM7, CNBP, CNIH1, CNTN3, COBLL1, COG7, COL17A1, COL4A1, COL8A1, COMT, COMTD1, COPS8, CORO1C, CPVL, CREG1, CRIM1, CROCC, CRTAM, CRYAA, CRYBB3, CSNK1A1, CSNK1D, CSNK1E, CSTB, CTBP2, CTNNA1, CTNNBIP1, CTNND1, CTSB, CTSC, CUEDC1, CXCL2, CXCL8, CXXC5, CYB5R2, CYRIB, DAB2IP, DAW1, DBN1, DCAKD, DCBLD2, DDIT4, DDR1, DDX59, DEDD2, DENND10, DENND5B, DERL1, DGKD, DIP2B, DKK1, DLG5, DLX2, DNAJB12, DNAJB6, DNASE1L3, DNMBP, DOCK5, DPYD, DSE, DSG3, DSP, DST, DSTN, DUSP1, DUSP4, DUSP5, DUSP6, DUSP7, DYNC1H1, EEF1A1, EEIG1, EFHD2, EFNA5, EFNB2, EGFR, EHF, EIF1, EIF4EBP1, ELF3, ELK3, EMP1, ENAH, ENC1, ENO1, ENSA, EPAS1, EPHA2, EPHB4, ERCC1, EREG, ERF, ERGIC1, ERI1, ERO1A, ERRFI1, ESYT2, ETAA1, ETF1, ETFB, ETS2, ETV4, ETV5, ETV6, EVA1A, EXD3, EXT1, F11R, FAM110C, FAM133B, FAM222B, FAM53B, FASN, FAT2, FBLN1, FBXL5, FBXO32, FBXW10B, FCRLB, FEM1B, FGD6, FGF2, FGFBP1, FHL2, FKBP5, FLNB, FMNL2, FNDC3B, FOS, FOSL1, FOSL2, FOXN2, FOXP1, FREM2, FRMD6, FSCN1, FST, FTH1, FURIN, GABRP, GADD45A, GALNT2, GALNT5, GAP43, GAPDH, GAREM1, GATA3, GFOD1, GJB3, GLI3, GLUD1, GNA15, GNG12, GPC1, GPC6, GPR87, GPRC5A, GRAMD2A, GRHL1, GRHL2, GRHL3, GRK2, GRK5, GSAP, GSDME, GSK3B, GSN, GSS, GTF2IRD1, H2AC15, H2BC21, H3C10, H3C4, H4C2, HADHB, HAPSTR1, HAS3, HAUS6, HBEGF, HDGF, HERC3, HES1, HEXIM2, HIF1A, HIP1R, HK1, HK2, HKDC1, HMG20A, HMGA2, HMOX2, HNRNPA2B1, HNRNPAB, HNRNPF, HNRNPL, HOXA5, HPCAL1, HPS5, HSPB1, ID1, ID3, IER2, IER3, IER5, IFFO2, IFNGR2, IGF1R, IGF2BP2, IKBKB, IKZF2, IL1A, IL1RAP, IL20RB, IL24, IL4R, IL6R, IMPA2, INAVA, INF2, INO80C, INPP4B, INPP5F, IQGAP1, IRAK1, IRF2BP2, IRF2BPL, IRS2, IRX2, IRX4, IRX5, ISG20, ITGA10, ITGA2, ITGA3, ITGA6, ITGB1, ITGB4, ITGB6, ITGB8, ITPKC, ITPRID2, ITPRIP, IYD, JADE2, JAG1, JARID2, JUNB, JUP, KANK1, KCNK5, KCNN4, KCTD1, KCTD4, KIAA2013, KIRREL1, KLF13, KLF16, KLF4, KLF5, KLF6, KLHDC4, KLHL2, KLHL21, KLHL38, KLRK1, KRR1, KRT5, KRT7, KRT75, KRT8, KRT80, KRT81, KYNU, LAD1, LAMA3, LAMA5, LAMB3, LAMC2, LARP1, LASP1, LBR, LDB1, LDHAL6B, LDLR, LDLRAD3, LETMD1, LGR4, LHFPL7, LIF, LIMK2, LMNA, LPIN1, LRAT, LRATD2, LRIG3, LRP5, LTBP2, LURAP1L, LZTS2, MACF1, MAFF, MALL, MAP2K1, MAP3K14, MAP3K20, MAP4K4, MAP7D1, MAPK1IP1L, MAPK6, MAPKBP1, MARVELD1, MAT2A, MATCAP2, MATR3, MBNL2, MBP, MCF2L2, MCL1, MCTS2, ME3, MEF2A, MEF2D, MET, MFSD2A, MGP, MICAL2, MICALL1, MIDEAS, MIER1, MINK1, MKNK2, MMP14, MMP28, MNMIP1, MNT, MOSMO, MPRIP, MPZL1, MROH6, MRPL33, MRPS10, MRPS16, MRTFA, MSI2, MST1R, MT2A, MTHFD1L, MTHFD2, MTMR11, MTSS2, MXD1, MYBPC1, MYC, MYEOV, MYH9, MYO18A, MYOF, NAA20, NAA50, NAB1, NAGLU, NAV2, NCOR2, NDRG1, NDST1, NDUFS6, NECTIN1, NEDD4, NEDD4L, NEMP2, NES, NEUROD1, NF2, NFE2L1, NFIB, NFKBIA, NHSL1, NHSL3, NIBAN2, NINJ1, NIPAL3, NIT1, NNMT, NOP53, NOTCH1, NPAS2, NR2F6, NR3C1, NRP1, NSMCE2, NT5C2, NT5E, OGDH, OR1D5, OR2V2, ORC2, OSBPL9, OSMR, OSR1, P4HB, PACSIN2, PADI3, PANK3, PARD3, PARD6B, PAX7, PCBP1, PCDHGC5, PDE6A, PDGFC, PDLIM4, PDLIM5, PDXK, PECAM1, PEDS1, PELI1, PERP, PFKP, PGAM1, PGLS, PHF12, PHF20, PHLDA1, PHLDA2, PHLDA3, PHLDB2, PHLPP1, PI4K2A, PIK3C2G, PIK3R1, PIM3, PIP5K1A, PITPNC1, PITX1, PKP1, PLAC9, PLAT, PLCB3, PLCD3, PLD1, PLEC, PLEKHG3, PLEKHG7, PLLP, PLXNA1, PLXNA2, PLXNB1, PLXNB2, PMEPA1, PNLIPRP3, PNMA8A, POLD4, POMZP3, POU5F1B, PPFIBP1, PPFIBP2, PPIF, PPP1R13L, PPP1R15B, PPP1R1B, PPP2CA, PPTC7, PRDX5, PREP, PRICKLE1, PRKAB2, PRKAG2, PROSER2, PRR15L, PRR7, PRRC2B, PRRC2C, PRSS12, PSAP, PSCA, PSME4, PSPH, PTEN, PTGES, PTK7, PTMA, PTPA, PTPN1, PTPN14, PTPN2, PUM1, PWWP2B, PXDN, PXN, PYCR2, PYGB, PYGL, PYM1, QKI, QRFPR, RAB10, RAB3GAP1, RAB7A, RACK1, RAD51B, RAI1, RAMP1, RARA, RASAL2, RASSF10, RASSF6, RBBP8, RBCK1, RBMS3, RCC1, RCOR1, RERG, REV3L, RGS3, RHOBTB2, RHOD, RNF13, RNF145, RNF19B, RNF217, RNF43, RNF44, RNH1, RNPEPL1, ROBO1, ROS1, RPL10A, RPL23A, RPL27, RPL28, RPL29, RPS16, RPS19, RPS9, RREB1, RRM2, RUNX1, RXRA, RYK, S100A10, S100A16, S100A2, S100A6, SACK1A, SACK1C, SACK1G, SAE1, SALL1, SAP30L, SAV1, SBNO2, SCG2, SCHIP1, SCNN1A, SCNN1B, SDC1, SDC4, SEC14L1, SEC14L2, SELENOI, SEMA3A, SEMA3B, SEMA3C, SEMA4B, SERINC2, SERP2, SERPINA3, SERPINB5, SERPINE1, SERTAD1, SERTAD2, SESTD1, SETD5, SF3B6, SFN, SFR1, SFRP1, SH2D6, SH3BP4, SH3PXD2A, SH3PXD2B, SH3RF1, SH3TC1, SH3TC2, SHB, SHC1, SHF, SIPA1L3, SLC16A3, SLC1A5, SLC22A5, SLC25A18, SLC25A37, SLC27A1, SLC30A1, SLC35F2, SLC35F6, SLC38A1, SLC38A2, SLC38A4, SLC3A2, SLC47A2, SLC48A1, SLC4A3, SLC6A6, SLC71A1, SLC7A11, SLC7A5, SLC9A1, SMAD3, SMAD7, SMC4, SMG7, SMG9, SMIM19, SMOC1, SMOX, SMURF2, SNX31, SNX33, SNX5, SNX9, SOCS3, SOCS6, SOWAHB, SOX13, SOX9, SP1, SPARC, SPEN, SPHK2, SPIDR, SPOCK2, SPP2, SPRED2, SPRY2, SPRY4, SPTBN1, SPTBN5, SPTSSA, SQOR, SREBF1, SREBF2, SRGAP1, SRP9, SRSF3, SSH1, ST3GAL1, ST3GAL4, ST3GAL5, STAG1, STAT4, STIM1, STK17A, STOM, STOML1, SULF2, SUPT7L, SVIL, SYN3, SYPL1, SYT8, TACC2, TACSTD2, TANC1, TANGO6, TARBP1, TBC1D2, TBC1D8, TBL1XR1, TCF12, TCF7L2, TEAD1, TENT5B, TFAP2A, TFAP2C, TFCP2L1, TGFA, TGFBI, TGFBR2, TGIF1, THBS1, THOC6, THSD4, TIGD6, TINAGL1, TKT, TM4SF1, TMBIM1, TMC7, TMED10, TMEM123, TMEM154, TMEM45A, TMEM45B, TMEM63A, TMOD3, TMSB10, TNFAIP8, TNFRSF10B, TNFRSF1A, TNFRSF6B, TNIP1, TNK2, TNRC18, TNS4, TOP1, TPM4, TPRG1, TRAF3IP2, TRAF7, TRAK1, TRIB1, TRIB2, TRIM29, TRIM47, TRIM8, TRIOBP, TRPS1, TRPV4, TSKU, TSPAN14, TUBA1C, TXNIP, TYSND1, UBALD2, UBASH3B, UBC, UBE2H, UCN3, UNC5B, UNC5C, UPP1, USP3, USP44, USP53, UTP11, UTP25, VASP, VAV3, VCL, VDAC1, VDR, VIM, VMP1, VPS4B, VRK2, WASF2, WDFY2, WEE1, WNT9A, WWTR1, XDH, XPNPEP1, XTBD1, YAP1, YWHAG, ZBTB1, ZBTB38, ZBTB7A, ZBTB7B, ZC3H12A, ZDHHC3, ZDHHC7, ZFP36, ZFP36L1, ZFP36L2, ZFP91, ZMIZ1, ZMYND8, ZNF217, ZNF436, ZNF462, ZNF488, ZNF517, ZNF598, ZNF710, ZNF750, ZNF860
